Paper: PMC3922679
Source: Rummagene, which extracts columns of genes from supplementary tables. Genes are given as human symbols even where the study used another organism, and not in the table's order.

Column: jcmm0015-0949.nxml--TF_gene
Caption: rejection and quiescence. The results of the highest 10% scoring genes are given in **Table 2**  Highest ranking TFsGABPB2RERENFKB1NR4A3STAT3RELAMYCNR3C1STAT5BCREB1STAT5ASMAD3PPARGIRF1RARA
Genes (15): CREB1, GABPB2, IRF1, MYC, NFKB1, NR3C1, NR4A3, PPARG, RARA, RELA, RERE, SMAD3, STAT3, STAT5A, STAT5B
